Paper: PMC11050444
Gene lists read by software from the paper's tables and supplementary files (Rummagene). Names were converted to human gene symbols, whatever the organism studied; row order is not kept.

Column: ijms-25-04480.nxml-Table_1-Unnamed_4
Genes (6): C3, C4A, C5, C6, C7, LDB1
